Paper: PMC5675634
Gene lists read by software from the paper's tables and supplementary files (Rummagene). Names were converted to human gene symbols, whatever the organism studied; row order is not kept.

Column: oncotarget-08-87307-s002.docx-0-CD40LG
Caption: MKN28 cells. The ratios of RNA levels compared with control levels are listed in **Supplementary Table 1**
Genes (48): ACTB B2M CD70 CFLAR CIDEA CIDEB CRADD CYCS DAPK1 DFFA DIABLO FADD FAS FASLG GADD45A GAPDH HPRT1 HRK IGF1R IL10 LTA LTBR MCL1 NAIP NFKB1 NOD1 NOL3 PYCARD RIPK2 RPLP0 TNF TNFRSF10A TNFRSF10B TNFRSF11B TNFRSF1A TNFRSF1B TNFRSF21 TNFRSF25 TNFRSF9 TNFSF10 TNFSF8 TP53 TP53BP2 TP73 TRADD TRAF2 TRAF3 XIAP

Column: oncotarget-08-87307.nxml--Unnamed_0
Caption: We observed that the levels of mRNA for housekeeping genes (ACTN, GAPDH, B**2**)  Apoptotic genes regulated by panbinostatPanbinostatBNIP3LCASP9CD40CD137CIAP2BIDcFLIPNFκB1TP53
Genes (8): BID BIRC3 BNIP3L CASP9 CD40 CFLAR TNFRSF9 TP53
